Paper: PMC4339623
Gene lists read by software from the paper's tables and supplementary files (Rummagene). Names were converted to human gene symbols, whatever the organism studied; row order is not kept.

Column: v1.xml-Table_2-Gene
Genes (7): ATM, TP53, BRCA1, MSH6, MLH1, MSH2, BRCA2
